Gene lists read by software from the paper's tables and supplementary files (Rummagene). Names were converted to human gene symbols, whatever the organism studied; row order is not kept.

Genes (345): NPY4R2 EMB LRRC56 EIF4E2 DECR2 OTOG SNRPE RMND1 BLOC1S3 BET1L DHX32 SIRAL1 ARL17B ZYG11B NFXL1 ASB1 SNAPC1 ADGRE2 ALDH5A1 SSU72 SLC49A3 IFT88 PPP1R37 HPSE2 SPATS2L CCDC171 PAK4 SLK EXOC3 CLEC18C SUCLA2 BLK MYH7B TM2D3 WDR27 SPRTN ZNF318 RNH1 ATP13A5 AP2A1 ZCCHC24 KNDC1 GSTA1 VPS13A OR7C1 C1orf159 BTNL8 SUN1 SYCE1 KANSL1 CYBRD1 KIF1B SLC25A12 ZSCAN26 CATSPERG DCPH1 GNLY CLCN7 GFOD1 GEMIN7 ESYT2 NKAIN4 DPP10 OR7A5 GJA1 YWHAZ GNPTAB CRELD2 EXO5 ZSCAN23 CEP43 DCT C6orf120 CHMP2B B4GALT1 C20orf96 PLEC D2HGDH WDSUB1 PTGER4 LNPEP ZNF37A DOCK8 ZNF682 RPTOR IFI27L2 CPLX1 ACCS CCDC57 GPLD1 EXT2 CNTNAP3 NABP1 TMTC1 EPHA8 FBXO22 LINS1 UBE2I CD46 VCP ABLIM3 METTL2B GLTP RUFY1 VWDE NSF MTNAP1 EARS2 SSC4D GSDMA ATP8A1 WWOX USP24 YY2 ANK2 TMED4 SLC22A15 ANXA8L1 ANXA8 YBEY SGPL1 NAIP NT5M PNKP GSDMB COA1 PRKD3 ITPRIP CTC1 NDUFA11 WFDC10B ZNF737 AKAP10 GGT7 ART3 LIPK DYNC1I2 MAML3 UROS FUZ ACSS2 HRAS SEC24B TEX10 CECR2 BTNL3 GATD3 TACR1 TMA7 MRPL36 BCCIP CREM ITGB1BP1 NMBR RNPS1 EFCAB7 ITGB3BP MED25 TIGAR LIMD1 PWP2 CCDC93 TMEM53 RAB40C PCGF3 NMNAT3 MYL5 TMEM26 TRPC4AP NSG1 LACTB2 LRRC37A AKT1S1 RIBC2 NKPD1 CXCL11 C19orf33 ZNFX1 ZDHHC6 DTX2 MGAT1 ORMDL3 TMEM121 NAAA FAT1 SMIM8 WFDC3 PACSIN2 ARFGAP3 LY6K LRWD1 ROS1 SKP1 GNPTG TPH1 DYM DCBLD1 PHRF1 CCDC154 AKAP9 VCF1 ZSCAN12 DNAH5 ERMARD SPECC1 DNTTIP1 CEMIP MRPL19 MED24 ZNF273 FAM120B SNTB2 FAR1 RTN4RL1 HS2ST1 SLC35A1 DNAJB5 PDF RAD51C RABEP1 POU5F1 ARL17A ANTXRL PNPLA4 SLC9D1 CFAP206 RIT1 NUP54 MYO3A LRRC37A2 TBC1D2 PIK3R5 SLC26A8 PTAFR EFHB GSS DNAH17 RFT1 FOXQ1 BRI3 CNGA1 POLG ZFYVE28 NXPE3 INCENP SCRG1 MEAK7 NIP7 SLC2A3 SLC38A7 USH1C NTM NT5DC3 ESPNL SH3RF1 ANKMY2 KIZ QTGAL KRCC1 PRKAR1B PDPR CDC42BPA GALNT3 CANX DNAAF5 ACSL5 RTP4 ATP6V0E2 CYP4F11 TBC1D9B ZP3 CCDC92 EIF3B NME4 DDX59 SLC15A4 ZNF630 ZNF664 SLC26A11 PCNT IGHMBP2 FANCG CLEC3A LYNX1 GPC6 CNOT6L SACM1L ALG12 FLCN CAVIN3 DDX56 PBLD SCART1 COL17A1 TXNL4A TREX1 XKR9 RIC8A INSIG2 GRIA4 CCDC3 SFMBT1 PHF10 EXOSC7 ADAT1 KLHDC7A VPS16 PIK3C3 TYW3 CYP4F12 MRPL21 SIRT3 EDEM2 GLT1D1 WFDC13 CFAP221 CEP44 DPYSL4 CASP7 PSMD13 ARTN DUSP22 SCARB2 MRS2 GARIN1A GPRIN2 DLG1 CRYZ SPATC1L NDRG4 SEMA6B SEC61G METTL18 ERAP2 ZNF148 GOT2 SRP14 BDH2 ADARB1 IPMK FBXW12 SYT15 TERF2 MMP21 FARP2
Column: 41467_2021_24378_MOESM7_ESM.xlsx-Sheet1-gene_name
Caption: were applied to the danbing-tk alignments. In sum, 30,362 VNTRs within 100 kb to **4**  Supplementary Data 4

Genes (18): ZDHHC20 OLFML1 TMEM231 TNN DOK7 IGSF11 ATP9B GINS3 WNT7A MEIG1 GRM4 SLC27A6 AHRR SMOC2 ANTXRL ITGB1BP1 CCDC183 KCNA2
Column: 41467_2021_24378_MOESM6_ESM.xlsx-Supp_data_2-Unnamed_7
Caption: deletions or unreliable samples (Methods) to characterize 477 loci as potentially unstable (Supplementary Data **3**)  Supplementary Data 3

Genes (727): MRS2 TMEM141 PACSIN2 PDXDC1 SSC4D B3GALT6 GRIA4 CLCN7 MEIOB PTPRQ SCARB2 TTC9C DCPS RNF180 SH3RF1 TSPAN4 RPTOR C20orf96 AKT1S1 EXT2 RAD51C BLTP3A LIMD1 ZP3 NFXL1 LRRC37A2 UPP1 NMBR BDH2 ADGRG3 MED24 ARL17B GLDC CLEC18C CANX NBPF1 NRROS GPC6 MRFAP1 IPMK METTL2B PLIN4 DMTN EXO5 LRGUK DLG1 SEC24B KRTAP9-6 FAM90A1 KIF1B RPN1 ZNF248 CD151 TRIM40 ABLIM3 TM2D3 GSTA1 SNX32 RNPS1 ZNF669 SNAPC1 PYROXD2 ACSS2 EFHB GNLY ASB1 SPRTN ERMARD POLR2L APOBEC3B RNF223 CCDC127 H3-3A COPE EPHA8 C18orf63 CHRNA10 EARS2 LILRB2 FKRP CRB3 ADGRF4 SUN3 POLG LOC107984876 CDCA4 ESPNL YWHAZ CHRFAM7A LACTB2 MPST C19orf33 SNRPE HEATR4 INCENP HEATR1 PIK3C3 GDPGP1 IL17RA TMEM26 TBC1D9B ZNF737 ZSCAN23 VCP CIB2 ERAP2 GNPTG CECR2 EMB NMNAT3 ADARB1 GOT2 NOMO2 GFI1B ZNF148 ARL4D MRPL36 CNGA1 NKX3-1 HNRNPK DNAJC18 MYH7B SPDYE18 GOLGA6L10 SLC13A2 ATAD3B IL18RAP NBR1 PGA3 ERAP1 CEP72 GML TYW1B DNAAF5 DYM ZCCHC24 NKAIN4 DMPK XKR9 LCN8 ACOT4 ARL17A TMPRSS3 ARFGAP3 USP3 SCN1B OGFOD1 CFAP206 GRAMD1A ZNF254 TIGAR LRRC56 RIOX1 TERF2 RTP4 USP24 CLEC3A DCDC1 RFT1 PPP4R2 NT5M AHCTF1 CDC7 AADAC PTAFR NXPE3 RAB2A C1orf159 CYBRD1 GPR146 SRP14 AKIP1 ATP6V0E2 STIM1 FBXO21 TMEM191C SLC2A3 UGT2B15 PSPH ACO1 CRACR2B CACNA1A HAGH FAM120B GJA1 NDUFA12 RRP7A RUFY1 BET1L SPRN CLK4 FARP2 NAPRT EIF4B GLMP OR7C1 NPIPB5 PRKAR1B HLA-DQB1 SLC22A16 ATP5MJ PNKP AFAP1 TMTC1 ZNF92 CAV2 IL18R1 HRNR ITGB3BP CCDC92 IMMT PROB1 TSNAXIP1 LGALS9C USH1C SMG5 CIB1 JOSD1 PCDH20 WFDC3 DHODH PHRF1 STEEP1 ANXA8 ZDHHC11B ALG12 NAPEPLD ZNF354A POU5F1 CCDC154 PWP2 ZNF675 PDF SLC38A7 CCDC171 PIGN LMBRD2 NAAA H1-7 HMGXB3 FBLN7 BTNL3 LRRCC1 PNLDC1 LCN10 ZNF623 IFI27L2 HOXC8 PCGF3 ZNF860 ZNF410 VIPR2 ACOT2 TDRD9 TEX19 SLK ALDH5A1 VWCE CXCL11 ARPC5 SLC25A12 INO80E OR51E2 TSC1 ESPN ZNF37A HRAS DDX56 CYP4F12 SLC23A1 TSC2 MEAK7 EIF4E2 PGA5 TMEM184C RNH1 ERV3-1 ZFYVE28 GPD1L HCN1 SCART1 EML6 NUP54 CLDN4 LILRA6 GPRIN2 GSDMA GEMIN7 CNTNAP3 MGAT1 MMP21 LCN6 VAMP8 SMN1 IFT88 DECR2 ART1 SLC15A4 NUPR2 GTPBP1 GOLPH3L LYNX1 CEMIP SYCE1 ACCS TMEM255B GLTP LY6K FBXW12 TMED6 ART5 SKP1 DUSP22 SSU72 NIPA2 VWDE IQCN SPATA24 ENKD1 RABEP1 TMA7 PAQR6 OXR1 CLDN7 EIF4G3 SERF1A DPYSL4 PARD6A CEP43 CATSPERG WFDC13 INPP4A TMEM79 ACOT1 POLR1E CHMP5 ADAT1 RIT1 GP5 SFMBT1 ZNF443 BCCIP PNISR ZNF415 RAB40C KLHDC7A MRPL21 TPH1 RNF185 IFITM3 LRWD1 EIF3B PXDN ZNF124 SLC27A3 ACIN1 AKAP10 RPL41 H3-5 NPY4R2 LIMS2 TRIM63 FAM227A TRARG1 SEC31B FLCN MANBA NCOA6 CEP44 FBXO22 AMY2A PRODH TEX10 KRTAP9-7 FAM174C MT4 CFAP221 HEPHL1 VPS13A HLA-DQA2 TTC4 NCF2 WFDC10B YBEY SLX9 CYB5A MYBL2 ORMDL3 MKRN2 SLC25A23 BEGAIN ZSCAN26 HPN TMEM80 RNPC3 SIX5 CHML PDPR UROS FAHD1 TBC1D3D TUBB2B ATP8A1 HS3ST6 CAVIN3 PCCB ZNF682 CTDNEP1 FAT1 PTGER4 LCN15 ERCC8 ZNF709 DAXX LNPEP EXOC3 RANBP10 PBLD DPH3 NIP7 CTSS SLC67A1 INSIG2 LFNG EDEM2 RTN4RL1 DYNC1I2 NAIP SPECC1 ROS1 GARIN1A OTOG RGN PLEKHM1 SUN1 BTNL9 KRI1 SLC9D1 TBC1D2 FAM86B1 RINL GOLGA8B TPPP DPP10 MICAL3 PIDD1 METTL27 DNAH17 OR2A1 TNNI3 PHF10 SCLY PLEC FANCG GCM1 VAMP3 NT5DC3 SARS2 PIGU PDAP1 GFOD2 HORMAD1 DNAH5 MTG1 NTM BLOC1S3 DTX2 MAP1LC3A KNDC1 APOBEC3A SLC30A2 SETD6 UGT2B17 PPP1R13B NUTM2A ZFP14 TMEM106A SGPL1 TMCO4 DCT METAP1D NOC4L COL17A1 TMEM121 CYP4F11 SYT15 PTPN12 HS2ST1 PRB2 SLC39A8 FAM81A IGFALS NME4 GOLGA6L9 NDUFA11 SH2D4B PKD1L1 RABL2A BCHE FOXRED1 RNASET2 RPS6KA2 ZNF664 HLA-DQA1 SLC35A1 C7orf25 CPSF3 FAR1 XRRA1 SLC26A8 DOCK8 KANSL1 DNAJB5 MOAP1 ATF7IP2 CEP55 SEC61G GGCX C2CD2 SERPINF2 TSKU AMY2B NPY4R WWOX ARHGAP27 CDC42BPA SPATS2L SOX8 PCNT GOLGA8R RBM6 CDK11A C7orf57 B3GNT6 WDR27 MUC4 AP2B1 MUC20 GSS CRYZ APOOL RMI2 CDIP1 SLC22A15 CEP104 SECTM1 APOBEC3C MROH7 CAPN15 FLG SF3B4 SACM1L ZSCAN12 ITGB1BP1 ACSL5 PRKD3 GNPTAB ZFP82 DMWD ANKMY2 WNT8B GPLD1 CCDC144A CTAGE8 ABO FIBP TLL1 GSDMB C6orf120 ESYT2 OR7A5 FOXQ1 TNRC6B TMEM53 SMIM8 ELP5 PPFIA1 LONP1 SIRT3 EXOSC7 RCBTB1 B4GALT1 GPR132 DCLK2 LIPK TYW3 RGS19 SERINC2 QTGAL SLC49A3 POLR1A MAML3 SMAD4 CD46 ARHGEF5 ART3 UBE2F ZBTB46 MRPL12 PRKAR1A LINS1 SNTG2 GALNT12 RASA3 HPSE2 CDK11B WDSUB1 ELMOD3 DNTTIP1 RSL1D1 NABP1 ZDHHC6 ATP13A5 CNKSR1 CNOT6L DHX32 SLC35E2B CCDC3 DRC7 NBPF9 CCDC93 CCDC200 SCRG1 CPLX1 LRRC37A GLT1D1 ANXA8L1 CARF LIPM DCBLD1 COA1 VCPKMT PYCR3 VPS16 UBE2I IGHMBP2 MAP3K9 SIRAL1 EFEMP2 ANGEL2 BTNL8 ZNF641 GATD3 ZFAND2A AMTN GFOD1 NSF IL15RA TRPC4AP CTSW ZNF318 CHCHD2 PSMD13 TIPIN SDHA LILRA5 PDCD6 EFCAB7 KIZ TRPM4 MRPL19 NUTM2D GALNT3 NDUFV3 IK PRB1 IGF2R RMND1 TRIM22 VPS28 AP2A1 ZNF630 MYL5 ENOSF1 TMED4 CCDC57 TOMM22 NBEAL1 TREX1 SUCLA2 FOXO3 METTL18 BRI3 KRCC1 DDX59 SNTB2 MAT2A VNN2 STYXL1 ZNF780A COMT CBY1 NOM1 FUZ ZNF701 PIK3R5 ZNF880 TMEM63C ERVV-1 IFT52 SEC31A TATDN3 NLN GGT7 GINS4 PDIK1L BLK CYP2W1 GTF2H2C ZDHHC11 ZYG11B CLBA1 FGFR4 FAM153A AFG2A CASP7 ANK2 RIC8A OR2A7 TUFM NSG1 TACR1 NSRP1 SRD5A3 ZNF273 RIBC2 ITPRIP
Column: 41467_2021_24378_MOESM8_ESM.xlsx-Sheet1-gene_name
Caption: Supplementary Data 5

Paper: PMC8275641
